Paper: PMC9014628
Source: Rummagene, which extracts columns of genes from supplementary tables. Genes are given as human symbols even where the study used another organism, and not in the table's order.

Column: 12967_2022_Article_3369.nxml--Gene_symbol
Caption: Detailed information on the 6 selected genes is illustrated in Table **1**  The detailed information of the selected 6 genes by classification importance rankingLINC01125GDF9PTGS2GVINP1SQSTM1TMEM64
Genes (5): C2orf92 GDF9 PTGS2 SQSTM1 TMEM64
